Source: Rummagene, which extracts columns of genes from supplementary tables. Genes are given as human symbols even where the study used another organism, and not in the table's order.

Genes (21): AKT1, ASPM, CD4, CD44, COL1A1, EGFR, FGFR1, GCH1, GCLC, KCNH2, KIF21A, LAMB3, MECP2, MYO9B, NDRG1, NFKBIA, ODC1, PSEN1, RFT1, SELENON, VAPB
Column: oncotarget-08-50193-s003.xlsx-Sheet2-Genes
Caption: and “ovarian cancer”, are among the statistically enriched categories (Figure 2C, Figure 2D and **Supplementary Table 2**)

Genes (637): ABCA13, ABCA2, ACAD9, ACAT2, ACTR1A, ADAM9, ADAMTS4, ADCY1, ADSS2, AFAP1, AFTPH, AGO1, AHR, AK2, AKIRIN1, ALAD, ALPI, ALS2CL, AMMECR1L, ANKRD12, ANKRD28, ANKRD52, AP1AR, AP1B1, AP2M1, ARFGEF1, ARHGAP12, ARHGAP17, ARHGAP18, ARHGAP39, ARHGDIA, ARL3, ARPC1A, ARPC5, ASAP2, ATG14, ATP13A3, ATP2A2, ATP6V1A, B3GALNT1, B3GNT2, B4GALT2, BAG4, BAZ2A, BCAS2, BCL10, BCL11A, BCL2L2, BICD1, BICD2, BMP2K, BNIP3L, BRD4, BRIX1, BRWD3, BTBD10, BTF3L4, C11orf24, C17orf58, C1orf216, C2orf69, CACUL1, CALM1, CAMKK2, CAP1, CAPN15, CAPRIN2, CASC3, CASKIN2, CAV2, CCDC117, CCDC18, CCL22, CCNB1, CCT2, CD200, CD200R1, CD4, CD44, CD47, CDCA8, CDCP1, CDK13, CDK5R1, CELF1, CENPF, CENPP, CERS2, CETN3, CHD2, CIAO1, CILK1, CKAP4, CLTA, CMTM6, CNBP, CNN2, CNNM1, CNNM3, CNTNAP1, COL1A1, COL25A1, COL5A3, COPS3, CORO1C, COX6A1, COX7A2, COX7C, CPD, CREBZF, CRK, CRTC3, CSGALNACT1, CSNK1G1, CSNK1G3, CTH, CTHRC1, CUL4A, CUL4B, CUX1, CXCR4, CYLD, DAG1, DBNL, DCAF13, DCBLD1, DCLRE1A, DCUN1D4, DDB2, DDIT4, DEF8, DENND11, DHDDS, DLG5, DNA2, DNAAF9, DNAJB1, DNAJB6, DOLPP1, DOT1L, DTWD2, DYRK1A, E2F7, EDEM1, EEF1A1, EFNA4, EGFR, EIF3J, EIF4A1, EIF4A2, EIF4B, ELK4, ELOVL4, ENC1, ENDOD1, EPB41, EPHA5, EPHB4, EPOP, ERI2, ESYT1, EXD2, EXO5, EZH2, FADS2, FAF2, FAIM, FAM117A, FAM117B, FAM135A, FAM13A, FAM193B, FBN2, FBXL19, FBXL20, FBXL5, FGL2, FJX1, FLI1, FLVCR1, FN3K, FOXG1, FOXK2, FOXP1, FOXP4, FOXQ1, FRMD8, FSCN1, FTL, FURIN, FUT1, FUT4, GABARAPL1, GABPB2, GALNT1, GAREM1, GARIN2, GCH1, GCLC, GDF11, GDI1, GIGYF1, GLOD4, GLRX3, GNAI3, GNB5, GOLM2, GOT1, GPD2, GPRIN3, GSS, GSTP1, GTF3C3, GXYLT1, GZF1, HBS1L, HCFC1, HECTD3, HEXIM1, HIC2, HIF1A, HMGN4, HOXA9, HOXB7, HOXD3, HS2ST1, HSPBAP1, HYOU1, IAH1, IBTK, IDH1, IFT70A, IGF1R, IL6ST, ILF2, ING3, INTS8, IP6K2, IQGAP1, IRF2, IRS2, ISY1, ITPRIPL2, JAZF1, KCTD15, KIAA1549, KIF21A, KLC4, KLHL2, KLHL23, KLHL42, KMT2C, KMT5A, KNTC1, KRABD5, LAMB3, LANCL2, LARP1, LASP1, LDLRAP1, LEPROTL1, LGALS8, LHFPL2, LIMK2, LIN28B, LIN7C, LMBR1L, LONRF3, LPGAT1, LRIG3, LRRC1, LRRC28, LRRC58, LUZP1, LYSMD2, LYSMD4, LZTS2, MACROH2A2, MAEA, MAFG, MAML3, MAP2K7, MAP3K11, MAP3K14, MAP3K2, MAP3K3, MAPK11, MAPK14, MARCHF9, MBOAT1, MCFD2, MDC1, ME1, MECOM, MECP2, MED8, MEIS1, MELK, MGME1, MKI67, MKRN3, MMGT1, MORN4, MOSMO, MOSPD2, MPZL1, MRGBP, MRPL35, MRPL43, MRRF, MRS2, MSANTD3, MSN, MTMR4, MTX3, MYB, MYH9, MYO9B, NAA15, NAA40, NADK, NCLN, NCOA6, NDRG1, NDUFAF2, NECAP2, NFAT5, NFIA, NFKBIA, NGDN, NHSL3, NIPA1, NLRX1, NME4, NMT1, NOP56, NPAS2, NR1I3, NSMCE4A, NTNG1, NUBP1, NUDT6, NUP153, NUP160, NUP205, NUP43, ORMDL1, OS9, OSBPL9, OSTC, OXNAD1, P4HA3, PAAF1, PABPC1, PACRGL, PATZ1, PAX5, PCDHGA1, PCGF2, PCNP, PCTP, PDE7A, PDE8A, PDIA3, PDIK1L, PDXP, PELI1, PERP, PFKFB3, PGAM1, PGAM4, PGK1, PHF19, PHF20L1, PHIP, PHTF2, PI4K2B, PIGA, PIGO, PIN1, PITPNB, PLCL2, PLEKHA8, POGLUT1, POLE4, POLL, POP4, POU2F1, POU2F2, POU4F1, PPIB, PPIL2, PPM1D, PPP1R12C, PPP1R14C, PPP1R8, PPP1R9B, PPP2CA, PPP2CB, PPP2R5D, PPP2R5E, PPP4R3A, PPP6R3, PRDM1, PRELID3B, PREX1, PRKCB, PSD3, PSEN1, PSMD10, PSMD4, PTBP1, PTBP3, PTMA, PTPA, PTPMT1, PTPRF, PURB, PWWP2B, QPCTL, RAB29, RAB34, RAB5C, RAB9A, RALA, RALGAPB, RALY, RANBP10, RAP1B, RAP2C, RASGRP3, RASSF5, RB1CC1, RBIS, RBM4B, RBMXL1, RBPJ, RCE1, RFC1, RFFL, RFT1, RHEB, RIC1, RMND5A, RNF10, RNF185, RNF44, RPA1, RPS9, RRP1, RSRP1, RUNX2, SACM1L, SCG2, SCOC, SDC1, SEC61B, SELENON, SELPLG, SENP1, SEPHS2, SEPTIN9, SERBP1, SESN1, SETD1B, SF3A3, SF3B1, SF3B4, SFPQ, SFXN5, SGK1, SGPP1, SGSH, SH3PXD2B, SHISA5, SIMC1, SLBP, SLC12A9, SLC16A6, SLC25A17, SLC25A36, SLC25A38, SLC25A39, SLC27A4, SLC30A5, SLC30A7, SLC33A1, SLC35F5, SLC38A3, SLC39A1, SLC39A6, SLC39A8, SLC39A9, SMAP2, SMARCA2, SMARCD1, SMC2, SMC4, SMC6, SMCO4, SOBP, SOCS2, SON, SORBS3, SOX11, SOX4, SP1, SP3, SPOPL, SPTLC2, SPTSSA, SQLE, SQOR, SRPK1, SRPK2, SRSF1, SSR2, STAU2, STC2, STK4, STOM, STXBP6, SUMF1, SUMO2, SUPT16H, SURF4, SYAP1, SYNGR2, TAGLN2, TBC1D22B, TBL1X, TBL1XR1, TCF7, TCF7L2, TEAD1, TEFM, TENM4, TET3, TEX19, TFG, TGFBR1, TGOLN2, THUMPD3, TIMM17A, TIMM8A, TLCD3A, TLE1, TLE4, TM4SF1, TMEM127, TMEM135, TMEM167A, TMEM170A, TMEM200B, TMEM87B, TNFRSF10B, TNFRSF10D, TNPO2, TNRC6B, TOMM22, TOP1, TP53INP1, TPD52, TPM4, TRAK1, TRIM38, TRIM65, TRNT1, TTL, TTPAL, TTYH3, TULP4, TXLNA, TXNDC5, TYRO3, U2AF1, UBA2, UBE2E2, UBE2Q1, UBE2Z, UBR7, UBXN4, UBXN7, UCK2, UNKL, URI1, USP3, UTP23, VAMP3, VAPB, VAT1, VDAC3, VIRMA, VKORC1, VRK3, WASF2, WDR6, WDR81, WDTC1, WIPI2, WTAP, XPO1, XRCC5, XXYLT1, XYLT2, YES1, YIF1B, YRDC, YTHDF3, YWHAQ, ZBTB10, ZBTB34, ZBTB35, ZBTB38, ZC3H11A, ZC3H14, ZC3HAV1, ZCCHC2, ZCCHC3, ZDHHC9, ZMIZ1, ZMYM1, ZNF12, ZNF207, ZNF217, ZNF263, ZNF280C, ZNF286A, ZNF385A, ZNF395, ZNF398, ZNF436, ZNF48, ZNF521, ZNF664, ZNF740, ZNF749
Column: oncotarget-08-50193-s002.xlsx-Sheet1-Unnamed_1
Caption: [18] were used in this review. As showed in Figure 2A, Figure 2B and **Supplementary Table 1**

Genes (65): ARFIP2, ASPM, BCL2L2, CALM1, CCT6A, CDK13, CDV3, CELF1, CEP85L, COX6A1, COX7A2, CPEB4, CPNE3, CSNK1D, DDX18, DDX3X, DDX5, EGFR, EIF4A1, EIF4EBP1, EP300, ERG, EYA1, FAIM, FGFR1, FSCN1, FTL, G3BP2, GDI2, HCN2, HCN4, HLA-B, IGF1R, MCL1, MET, MTPN, NCOA3, NDRG1, ODC1, PARP1, PI4KB, PITX3, PKM, PLD3, PPP1CC, PRDM16, PTBP2, PTPRG, PTPRK, RACK1, RB1CC1, RPL36, RPL8, RTF2, SEC31A, SRM, TNFRSF10B, TNRC6B, TRAPPC1, TSN, UBE2L3, WDR26, ZC3HAV1L, ZNF217, ZNF791
Column: oncotarget-08-50193-s002.xlsx-Sheet2-Unnamed_1; oncotarget-08-50193-s002.xlsx-Sheet2-Unnamed_2
Caption: [18] were used in this review. As showed in Figure 2A, Figure 2B and **Supplementary Table 1**

Genes (64): AKT1, ANGPT4, ATP13A3, BCL2L2, C11orf24, CCDC39, CCN2, CCNI, CDC42, CDK13, CDK5R1, CHCT1, CHMP3, CMTM4, CNN2, CPNE3, CXCR4, DCAKD, EGFR, EMID1, ERG, FAIM, FGFR1, FHIP2A, FOSL2, FOXL2, FSCN1, GLI1, H2AC20, HCN2, HCN4, IGF1R, ITPKB, KCNH2, MC2R, MCL1, MET, MMP9, MYPN, PDE1A, PITX3, PKM, PRDM16, PTBP2, PTMA, PTPRK, RB1CC1, RBMXL1, RHOA, RHOQ, RNF103-CHMP3, RNF168, SERPINH1, SESN3, SP1, STK3, SUPT16H, SYAP1, TAGLN2, TRIM71, TXNRD3, ZBTB37, ZFP28, ZMAT4
Column: oncotarget-08-50193-s002.xlsx-Sheet3-Unnamed_3
Caption: [18] were used in this review. As showed in Figure 2A, Figure 2B and **Supplementary Table 1**

Genes (719): ABCA13, ABCA2, ACAD9, ACAT2, ACTR1A, ADAM9, ADAMTS4, ADCY1, ADSS2, AFAP1, AFTPH, AGO1, AHR, AK2, AKIRIN1, AKT1, ALAD, ALPI, ALS2CL, AMMECR1L, ANGPT4, ANKRD12, ANKRD28, ANKRD52, AP1AR, AP1B1, AP2M1, ARFGEF1, ARFIP2, ARHGAP12, ARHGAP17, ARHGAP18, ARHGAP39, ARHGDIA, ARL3, ARPC1A, ARPC5, ASAP2, ASPM, ATG14, ATP13A3, ATP2A2, ATP6V1A, B3GALNT1, B3GNT2, B4GALT2, BAG4, BAZ2A, BCAS2, BCL10, BCL11A, BCL2L2, BICD1, BICD2, BMP2K, BNIP3L, BRD4, BRIX1, BRWD3, BTBD10, BTF3L4, C11orf24, C17orf58, C1orf216, C2orf69, CACUL1, CALM1, CAMKK2, CAP1, CAPN15, CAPRIN2, CASC3, CASKIN2, CAV2, CCDC117, CCDC18, CCDC39, CCL22, CCN2, CCNB1, CCNI, CCT2, CCT6A, CD200, CD200R1, CD4, CD44, CD47, CDC42, CDCA8, CDCP1, CDK13, CDK5R1, CDV3, CELF1, CENPF, CENPP, CEP85L, CERS2, CETN3, CHCT1, CHD2, CHMP3, CIAO1, CILK1, CKAP4, CLTA, CMTM4, CMTM6, CNBP, CNN2, CNNM1, CNNM3, CNTNAP1, COL1A1, COL25A1, COL5A3, COPS3, CORO1C, COX6A1, COX7A2, COX7C, CPD, CPEB4, CPNE3, CREBZF, CRK, CRTC3, CSGALNACT1, CSNK1D, CSNK1G1, CSNK1G3, CTH, CTHRC1, CUL4A, CUL4B, CUX1, CXCR4, CYLD, DAG1, DBNL, DCAF13, DCAKD, DCBLD1, DCLRE1A, DCUN1D4, DDB2, DDIT4, DDX18, DDX3X, DDX5, DEF8, DENND11, DHDDS, DLG5, DNA2, DNAAF9, DNAJB1, DNAJB6, DOLPP1, DOT1L, DTWD2, DYRK1A, E2F7, EDEM1, EEF1A1, EFNA4, EGFR, EIF3J, EIF4A1, EIF4A2, EIF4B, EIF4EBP1, ELK4, ELOVL4, EMID1, ENC1, ENDOD1, EP300, EPB41, EPHA5, EPHB4, EPOP, ERG, ERI2, ESYT1, EXD2, EXO5, EYA1, EZH2, FADS2, FAF2, FAIM, FAM117A, FAM117B, FAM135A, FAM13A, FAM193B, FBN2, FBXL19, FBXL20, FBXL5, FGFR1, FGL2, FHIP2A, FJX1, FLI1, FLVCR1, FN3K, FOSL2, FOXG1, FOXK2, FOXL2, FOXP1, FOXP4, FOXQ1, FRMD8, FSCN1, FTL, FURIN, FUT1, FUT4, G3BP2, GABARAPL1, GABPB2, GALNT1, GAREM1, GARIN2, GCH1, GCLC, GDF11, GDI1, GDI2, GIGYF1, GLI1, GLOD4, GLRX3, GNAI3, GNB5, GOLM2, GOT1, GPD2, GPRIN3, GSS, GSTP1, GTF3C3, GXYLT1, GZF1, H2AC20, HBS1L, HCFC1, HCN2, HCN4, HECTD3, HEXIM1, HIC2, HIF1A, HLA-B, HMGN4, HOXA9, HOXB7, HOXD3, HS2ST1, HSPBAP1, HYOU1, IAH1, IBTK, IDH1, IFT70A, IGF1R, IL6ST, ILF2, ING3, INTS8, IP6K2, IQGAP1, IRF2, IRS2, ISY1, ITPKB, ITPRIPL2, JAZF1, KCNH2, KCTD15, KIAA1549, KIF21A, KLC4, KLHL2, KLHL23, KLHL42, KMT2C, KMT5A, KNTC1, KRABD5, LAMB3, LANCL2, LARP1, LASP1, LDLRAP1, LEPROTL1, LGALS8, LHFPL2, LIMK2, LIN28B, LIN7C, LMBR1L, LONRF3, LPGAT1, LRIG3, LRRC1, LRRC28, LRRC58, LUZP1, LYSMD2, LYSMD4, LZTS2, MACROH2A2, MAEA, MAFG, MAML3, MAP2K7, MAP3K11, MAP3K14, MAP3K2, MAP3K3, MAPK11, MAPK14, MARCHF9, MBOAT1, MC2R, MCFD2, MCL1, MDC1, ME1, MECOM, MECP2, MED8, MEIS1, MELK, MET, MGME1, MKI67, MKRN3, MMGT1, MMP9, MORN4, MOSMO, MOSPD2, MPZL1, MRGBP, MRPL35, MRPL43, MRRF, MRS2, MSANTD3, MSN, MTMR4, MTPN, MTX3, MYB, MYH9, MYO9B, MYPN, NAA15, NAA40, NADK, NCLN, NCOA3, NCOA6, NDRG1, NDUFAF2, NECAP2, NFAT5, NFIA, NFKBIA, NGDN, NHSL3, NIPA1, NLRX1, NME4, NMT1, NOP56, NPAS2, NR1I3, NSMCE4A, NTNG1, NUBP1, NUDT6, NUP153, NUP160, NUP205, NUP43, ODC1, ORMDL1, OS9, OSBPL9, OSTC, OXNAD1, P4HA3, PAAF1, PABPC1, PACRGL, PARP1, PATZ1, PAX5, PCDHGA1, PCGF2, PCNP, PCTP, PDE1A, PDE7A, PDE8A, PDIA3, PDIK1L, PDXP, PELI1, PERP, PFKFB3, PGAM1, PGAM4, PGK1, PHF19, PHF20L1, PHIP, PHTF2, PI4K2B, PI4KB, PIGA, PIGO, PIN1, PITPNB, PITX3, PKM, PLCL2, PLD3, PLEKHA8, POGLUT1, POLE4, POLL, POP4, POU2F1, POU2F2, POU4F1, PPIB, PPIL2, PPM1D, PPP1CC, PPP1R12C, PPP1R14C, PPP1R8, PPP1R9B, PPP2CA, PPP2CB, PPP2R5D, PPP2R5E, PPP4R3A, PPP6R3, PRDM1, PRDM16, PRELID3B, PREX1, PRKCB, PSD3, PSEN1, PSMD10, PSMD4, PTBP1, PTBP2, PTBP3, PTMA, PTPA, PTPMT1, PTPRF, PTPRG, PTPRK, PURB, PWWP2B, QPCTL, RAB29, RAB34, RAB5C, RAB9A, RACK1, RALA, RALGAPB, RALY, RANBP10, RAP1B, RAP2C, RASGRP3, RASSF5, RB1CC1, RBIS, RBM4B, RBMXL1, RBPJ, RCE1, RFC1, RFFL, RFT1, RHEB, RHOA, RHOQ, RIC1, RMND5A, RNF10, RNF103-CHMP3, RNF168, RNF185, RNF44, RPA1, RPL36, RPL8, RPS9, RRP1, RSRP1, RTF2, RUNX2, SACM1L, SCG2, SCOC, SDC1, SEC31A, SEC61B, SELENON, SELPLG, SENP1, SEPHS2, SEPTIN9, SERBP1, SERPINH1, SESN1, SESN3, SETD1B, SF3A3, SF3B1, SF3B4, SFPQ, SFXN5, SGK1, SGPP1, SGSH, SH3PXD2B, SHISA5, SIMC1, SLBP, SLC12A9, SLC16A6, SLC25A17, SLC25A36, SLC25A38, SLC25A39, SLC27A4, SLC30A5, SLC30A7, SLC33A1, SLC35F5, SLC38A3, SLC39A1, SLC39A6, SLC39A8, SLC39A9, SMAP2, SMARCA2, SMARCD1, SMC2, SMC4, SMC6, SMCO4, SOBP, SOCS2, SON, SORBS3, SOX11, SOX4, SP1, SP3, SPOPL, SPTLC2, SPTSSA, SQLE, SQOR, SRM, SRPK1, SRPK2, SRSF1, SSR2, STAU2, STC2, STK3, STK4, STOM, STXBP6, SUMF1, SUMO2, SUPT16H, SURF4, SYAP1, SYNGR2, TAGLN2, TBC1D22B, TBL1X, TBL1XR1, TCF7, TCF7L2, TEAD1, TEFM, TENM4, TET3, TEX19, TFG, TGFBR1, TGOLN2, THUMPD3, TIMM17A, TIMM8A, TLCD3A, TLE1, TLE4, TM4SF1, TMEM127, TMEM135, TMEM167A, TMEM170A, TMEM200B, TMEM87B, TNFRSF10B, TNFRSF10D, TNPO2, TNRC6B, TOMM22, TOP1, TP53INP1, TPD52, TPM4, TRAK1, TRAPPC1, TRIM38, TRIM65, TRIM71, TRNT1, TSN, TTL, TTPAL, TTYH3, TULP4, TXLNA, TXNDC5, TXNRD3, TYRO3, U2AF1, UBA2, UBE2E2, UBE2L3, UBE2Q1, UBE2Z, UBR7, UBXN4, UBXN7, UCK2, UNKL, URI1, USP3, UTP23, VAMP3, VAPB, VAT1, VDAC3, VIRMA, VKORC1, VRK3, WASF2, WDR26, WDR6, WDR81, WDTC1, WIPI2, WTAP, XPO1, XRCC5, XXYLT1, XYLT2, YES1, YIF1B, YRDC, YTHDF3, YWHAQ, ZBTB10, ZBTB34, ZBTB35, ZBTB37, ZBTB38, ZC3H11A, ZC3H14, ZC3HAV1, ZC3HAV1L, ZCCHC2, ZCCHC3, ZDHHC9, ZFP28, ZMAT4, ZMIZ1, ZMYM1, ZNF12, ZNF207, ZNF217, ZNF263, ZNF280C, ZNF286A, ZNF385A, ZNF395, ZNF398, ZNF436, ZNF48, ZNF521, ZNF664, ZNF740, ZNF749, ZNF791
Column: oncotarget-08-50193-s002.xlsx-Sheet4-intersection
Caption: [18] were used in this review. As showed in Figure 2A, Figure 2B and **Supplementary Table 1**

Paper: PMC5564843
